Paper: PMC5802488
Source: Rummagene, which extracts columns of genes from supplementary tables. Genes are given as human symbols even where the study used another organism, and not in the table's order.

Column: 41398_2017_Article_10.nxml--Unnamed_3
Caption: An association analysis for MDD was conducted using **2**  Protein coding genes located overlapping with the 12 haplotypes with P < 10−6 in the generation Scotland: Scottish family health study (GS:SFHS) discovery cohort and the frequencies of those haplotypes in GS:SFHS and UK BiobankProtein coding genesOSTM1TBXAS1IL7ASCL2, CLorf21, TSPAN32, CD81, TSSC4, TRPM5SLC48A1, RAPGEF3, HDAC7, VDRMAP1LC3B2SHC4
Genes (5): IL7, MAP1LC3B2, OSTM1, SHC4, TBXAS1
